Paper: PMC12819441 (part 7 of 9)
Gene lists read by software from the paper's tables and supplementary files (Rummagene). Names were converted to human gene symbols, whatever the organism studied; row order is not kept.

Column: 10238_2025_1985_MOESM1_ESM.xlsx-Table_S38-Table_S38_Genetic_loci_of_HGSR_in_brain_caudate_obtained_by_FUSION_test
Genes (1236): AAR2, AASDH, ABHD11, ABHD16A, ABHD3, ABR, ABTB3, ACBD4, ACOT2, ACP5, ACSS1, ACTN3, ACTN4, ACTR1A, ACVR2B, ACYP2, ADA2, ADAR, ADAT1, ADCK1, ADCY3, ADGRL1, ADH5, AFAP1, AGER, AK9, AKAP10, AKAP7, AKNA, AKR1C1, AKR1C2, AKR1E2, AKTIP, ALDH5A1, ALDH8A1, ALG8, ALOX15, AMACR, AMPD3, ANKLE1, ANKRD11, ANKRD34B, ANO10, ANO9, ANPEP, AOPEP, AP2M1, APEH, APH1B, AQP11, ARFGAP3, ARFGEF2, ARG1, ARHGAP19, ARHGEF17, ARID3B, ARIH2, ARK2N, ARL14EP, ARL16, ARL17A, ARL17B, ARL4D, ARL5B, ARL8B, AS3MT, ASAH1, ASAP1, ASB7, ASB8, ASPHD2, ATAD2B, ATOX1, ATP13A2, ATP1B2, ATP2A1, ATP5F1A, ATP5MC1, ATP5MC2, ATP5MJ, ATP6V1E2, ATP6V1G2, ATP8B3, ATXN2L, AXIN2, B3GALNT2, B3GNT7, B4GALNT3, B4GALT5, BAG6, BAIAP2L1, BAMBI, BANF1, BATF3, BBS1, BCAS3, BCAT2, BCKDHB, BCKDK, BCL7A, BCL7B, BFSP1, BIVM, BOLA1, BORCS7, BORCS8, BRI3, BROX, BTBD10, BTBD6, BTN2A1, BTN2A2, BTN3A1, C10orf105, C16orf46, C18orf32, C1QTNF4, C2, C22orf39, C2orf15, C2orf42, C3orf38, C4B, C5, C9orf78, CABLES1, CACNA1I, CALCRL, CAPN1, CAPN15, CAPRIN2, CATSPERB, CAV2, CCDC152, CCDC200, CCDC25, CCDC30, CCDC66, CCDC71, CCDC80, CCDC9, CCDC92, CCNT2, CCR2, CCR5, CCS, CCT8, CD180, CD1B, CD1E, CD44, CD47, CD8B, CD96, CDC14A, CDC42SE2, CDC50A, CDIN1, CDK11A, CDK13, CDK2AP1, CDK3, CDKAL1, CDKN2B, CDYL2, CENPM, CENPN, CENPO, CENPQ, CENPW, CENPX, CEP104, CEP128, CEP192, CEP78, CFAP251, CFDP1, CHD3, CHD8, CHFR, CHP1, CHRNB1, CHRNB2, CHST10, CHST13, CHST8, CHURC1, CINP, CIRSR, CLDN15, CLEC18A, CLN3, CLP1, CNGA4, CNIH4, CNKSR1, CNOT2, CNOT9, CNPY4, COA5, COG6, COL9A2, COL9A3, COLEC12, COLGALT2, COPA, COPZ2, COQ6, COQ8A, COQ8B, CORT, COX14, COX16, COX6B2, COX8A, CPED1, CPNE1, CPSF4, CRAT, CREB1, CREB3, CRISPLD2, CRLF3, CROCC, CRTC3, CSE1L, CSF3R, CSNK1G3, CTBS, CTC1, CTSF, CTSH, CTSS, CTSZ, CTU2, CUX1, CWC15, CWF19L2, CYBC1, CYP19A1, CYP26B1, CYP27A1, CYP2D6, DAG1, DARS1, DBF4, DCAF16, DCAF8, DCAKD, DCBLD2, DDAH2, DDIAS, DDR1, DDX17, DDX39B, DDX51, DDX55, DDX6, DEF6, DEGS1, DEMA1, DENND4A, DENND5B, DENND6A, DGKA, DHDDS, DHFR, DHRS9, DHTKD1, DHX57, DIO1, DIP2B, DLD, DLG5, DMPK, DNAAF5, DNAH10, DNAJC27, DNLZ, DOCK10, DOP1B, DOT1L, DPEP2, DPP3, DPY19L1, DPY19L3, DPYSL4, DRAM1, DRAXIN, DRC10, DRC12, DRC8, DRD4, DTNBP1, DTYMK, DUSP16, DXO, DYM, DYNLT1, EARS2, EBPL, ECI1, EDEM2, EDEM3, EEA1, EED, EEF1AKMT2, EEF1G, EEFSEC, EEIG1, EFR3B, EIF2B1, EIF3C, EIF4ENIF1, EIF4G3, EIF5, EIF6, EMB, EML3, ENPP4, ENTPD4, EOGT, EPB41, EPB41L2, EPG5, EPHA1, EPS8L1, ERMN, ERO1A, ERP27, ETF1, ETFA, ETFDH, EVA1B, EXOG, EZH1, F2RL1, F5, FAAH, FAAP20, FAAP24, FADD, FAM110C, FAM151B, FAM168A, FAM174B, FAM177A1, FAM228B, FAM76B, FAM89B, FANCF, FAXDC2, FBXL18, FBXW5, FBXW7, FCGR2B, FCGR3A, FCHO1, FES, FFAR4, FGD4, FHIP1A, FHOD1, FKRP, FLII, FLNB, FLVCR2, FLYWCH2, FMNL3, FNBP1L, FNBP4, FNIP2, FOXD4L1, FOXK1, FOXQ1, FPR1, FPR2, FRAT1, FRAT2, FTCD, FTCDNL1, FURIN, FUZ, FZD2, G6PC3, GABPB2, GABRR2, GAL3ST4, GALNT6, GAPVD1, GBA2, GDAP1, GDF7, GEMIN6, GFER, GGCX, GGT7, GHITM, GIGYF1, GIMAP4, GIN1, GINM1, GLI1, GLRX2, GLS, GNA12, GNAZ, GOLGA3, GOLPH3L, GOSR2, GP6, GPAA1, GPC2, GPD2, GPLD1, GPNMB, GPR137, GPX7, GRAMD4, GRB2, GRINA, GRK5, GRM2, GRN, GRPEL1, GSDME, GSTZ1, GUCY2C, GUSB, GXYLT1, GYPB, H1-7, H2AZ1, H2BC5, H3C6, H4C16, H6PD, HABP4, HACD3, HAGHL, HAUS8, HBS1L, HCLS1, HELLS, HELZ, HIBADH, HIBCH, HIF1AN, HKDC1, HLA-C, HLA-DPB1, HLA-DQA1, HLA-DQA2, HLA-DQB1, HLA-DQB2, HLA-DRB1, HLA-DRB5, HLCS, HMBS, HMCES, HORMAD1, HOXA1, HOXA3, HOXA5, HOXA9, HOXB2, HOXB3, HOXB4, HP1BP3, HPS4, HPS6, HRAS, HSBP1, HSBP1L1, HSD11B1L, HSD17B1, HSD17B14, HSD17B4, HSD3B7, HSF2, HSPA1B, HSPA4, HTR6, ICAM1, IER3, IFNGR2, IFT122, IFT57, IGHMBP2, IGSF8, IGSF9B, IKZF3, IL17RB, IL20RB, IL27, IL32, ILRUN, IMP4, INAFM1, INO80E, INPP4A, INTS10, INTS5, INTS8, IRF2BPL, IRF5, IRS1, ISCA2, IST1, ITGAD, ITGAV, ITGAX, ITIH2, ITIH3, ITIH4, ITPKA, ITPKB, IVNS1ABP, JAML, JOSD1, KANSL1, KAT8, KCNB1, KCNMB4, KCTD21, KIAA0040, KIAA0753, KIAA1328, KIF1B, KIZ, KL, KLF9, KLHL17, KNOP1, KRABD3, KRT77, L3MBTL3, LAMC1, LANCL2, LAP3, LARS1, LATS1, LBHD1, LCMT2, LDB1, LDHA, LGALS9C, LILRB1, LILRB2, LINS1, LIPT1, LMCD1, LNX2, LONP1, LRMDA, LRPPRC, LRRC37A, LRRC37A2, LRRC39, LSMEM1, LST1, LTBP2, LUZP1, LY6G5B, LYG1, MAD1L1, MAEA, MAF1, MALSU1, MAN2B2, MAN2C1, MAP1LC3A, MAP1S, MAP3K20, MAP3K21, MAP3K3, MAP3K7CL, MAP7D1, MAPDA, MAPK3, MAPK9, MAPKAP1, MAPKAPK3, MAPRE1, MARCHF2, MARK4, MAST3, MATCAP1, MAX, MBD5, MBTD1, MC1R, MCFD2, MCM6, MCM9, MCOLN1, MDM4, MED16, MEGF9, MEMO1, METAP1D, METTL14, METTL27, MFGE8, MFSD1, MFSD6, MGAT3, MGRN1, MIA2, MICB, MIF4GD, MINDY3, MITD1, MLLT10, MLST8, MMEL1, MMP24, MMP24OS, MMUT, MPC1, MPRIP, MRPL10, MRPL21, MRPL28, MRPL34, MRPL48, MRPL50, MRPS15, MSH3, MSH5, MSH6, MSL1, MST1, MST1R, MTAP, MTMR3, MTMR7, MTOR, MTRF1L, MTRFR, MUC1, MUSTN1, MX2, MYH7B, MYLK4, MYO1E, MZF1, NAALADL1, NACC2, NAGA, NAGS, NAPG, NBPF10, NBR1, NCKAP1, NCKIPSD, NCOA1, NCSTN, NDST1, NDUFA6, NDUFAB1, NDUFAF8, NDUFB10, NDUFB8, NDUFB9, NDUFC2, NELFE, NEU1, NEU3, NFAT5, NFE2L1, NFKB1, NHEJ1, NHERF1, NLN, NLRC4, NME1, NME2, NMRAL1, NMRK1, NOC4L, NOP16, NOTCH4, NOXRED1, NPC2, NPHP3, NPIPB4, NPIPB6, NPIPB7, NRBP1, NSUN5, NT5C2, NT5DC1, NT5DC2, NUCKS1, NUCLEOLIN, NUP42, NUP43, NUP88, NUTM2B, NUTM2E, NXNL2, OBI1, ODAD1, OGDH, OR13A1, ORM2, OSGIN1, P2RX4, P2RY12, P4HTM, PABPC1L, PAG1, PAM, PANX1, PAPLN, PAQR5, PARL, PARP1, PARP11, PARP6, PBX2, PCGF2, PCGF5, PCMTD2, PCSK4, PDCD1LG2, PDCD5, PDE6D, PDGFB, PDZK1IP1, PEF1, PELI3, PER1, PERM1, PEX14, PGM2L1, PHF10, PHF19, PHLDB3, PHLPP2, PICALM, PICK1, PID1, PIGL, PIGP, PIGV, PIK3IP1, PIK3R6, PILRB, PIP4K2B, PIP5KL1, PISD, PITPNM3, PKD1L3, PLAGL1, PLCD1, PLEKHA3, PLEKHA7, PLEKHA8, PLEKHM1, PLEKHO2, PLPP3, PLPP6, PLSCR1, PLXNA1, PM20D1, PM20D2, PML, PMM1, PNKD, PNKP, PNMA8B, PNPO, PNRC1, POLR1D, POMC, POMT2, POR, POU5F1, PPHLN1, PPIL3, PPIL4, PPIP5K2, PPM1G, PPP2R1A, PPP2R5C, PPP3CA, PPP4R1, PPP6C, PPP6R3, PPT2, PRDX3, PRDX5, PRKAG1, PRKCA, PRKCZ, PRPF18, PRR12, PRRC1, PRRC2A, PRSS22, PRSS53, PRXL2A, PSD4, PSMA6, PSMB3, PSMC6, PSMD5, PSPH, PSRC1, PTBP3, PTCH1, PTDSS2, PTK2B, PTP4A2, PTPA, PTPN1, PTPN12, PTRHD1, PTTG1IP, PVALB, PWWP3A, PYCR2, QKI, QPCT, RAB11FIP4, RAB1B, RAB29, RAB34, RAB6A, RABEP1, RABEPK, RAD9A, RAMAC, RAPGEF1, RAPGEF2, RASA4, RASAL1, RBL2, RBM18, RBM6, RBP7, RDH11, RECQL5, REPS1, RETREG2, RETREG3, REV1, RFT1, RFX5, RGP1, RGS11, RGS17, RGS2, RGS3, RIBC2, RIC1, RIOX1, RITA1, RMP64, RNF112, RNF138, RNF157, RNF175, RNF181, RNF182, RNF2, RNF215, RNF24, RNF5, RNFT1, ROCK2, ROM1, RPAP3, RPH3AL, RPL10A, RPL13, RPRD1B, RPS13, RPS14, RPS6KA4, RPS6KB1, RPS6KL1, RPTOR, RSF1, RSRC2, RTF1, RUBCN, RUMY1, RUVBL2, S100A11, SAMD15, SAMD9L, SAMHD1, SAT2, SAXO5, SCAND1, SCFD1, SCIMP, SCN2B, SCPEP1, SCRN1, SDF4, SDHC, SEC11A, SEC14L2, SEC31B, SEC61A2, SEL1L, SELENOM, SELL, SEMA6C, SENP6, SEPTIN2, SEPTIN4, SERGEF, SERINC1, SERPINB6, SERPING1, SESTD1, SETD3, SETDB1, SF3A2, SF3A3, SF3B2, SF3B3, SFI1, SFMBT1, SGCA, SGF29, SGTB, SH2B1, SHB, SHLD2, SHMT1, SIGLEC16, SIRAL2, SKAP1, SKAP2, SKIC2, SKIC8, SKP2, SLAMF9, SLC14A1, SLC16A8, SLC20A2, SLC22A1, SLC22A4, SLC22A5, SLC23A3, SLC25A12, SLC25A37, SLC25A41, SLC26A6, SLC27A1, SLC2A5, SLC35A5, SLC35D1, SLC35D4, SLC35E2B, SLC37A3, SLC39A8, SLC40A1, SLC41A1, SLC44A4, SLC45A4, SLC4A2, SLC4A9, SLC5A11, SLC66A3, SLC68A1, SLC8B1, SLIRP, SLIT1, SMARCD2, SMCR8, SMG7, SMIM19, SMPD2, SNAP47, SNAPC5, SNPH, SNU13, SNUPN, SNW1, SNX11, SNX13, SNX4, SP4, SPAG1, SPART, SPDYE6, SPECC1, SPG7, SPNS1, SPP1, SPTLC2, SRD5A1, SRGAP2C, SRPK2, SRR, SRRM5, SRSF10, SS18L1, ST3GAL4, ST6GALNAC4, STAB1, STAG3, STIMATE, STK32C, STK40, STOML1, STOX1, STRADA, STX1B, STX8, SUCO, SULT1A1, SULT1A2, SUN1, SUN2, SUPT3H, SYNGR3, TAB2, TAC3, TAF11, TAF4, TAGLN2, TANC2, TAPBPL, TARS3, TAX1BP1, TBC1D17, TBCA, TBCD, TBX6, TCEA3, TCF12, TCF19, TCFL5, TCTN3, TEAD3, TESC, TESMIN, TEX264, TEX30, TGFB3, THADA, THOC5, TIGAR, TIPE3, TIPRL, TLDC2, TLR10, TM2D3, TM7SF2, TMCC2, TMCC3, TMED6, TMED8, TMEM106C, TMEM120A, TMEM131, TMEM150B, TMEM156, TMEM158, TMEM163, TMEM184B, TMEM225B, TMEM263, TMEM50B, TMEM60, TMEM86B, TMEM91, TMEM92, TMIE, TMT1A, TMX2, TNFRSF13C, TNFRSF4, TNFSF12, TNFSF13, TNFSF15, TNIP3, TNNI3K, TNNT3, TOMM34, TOMM7, TOP3A, TOR1B, TOR3A, TP53INP2, TPCN2, TPGS2, TPP2, TRABD, TRIM27, TRIM37, TRIM8, TRIOBP, TRIP12, TRMT112, TRMT1L, TRPC4AP, TRPT1, TSGA10, TSKS, TSPAN3, TSPYL4, TST, TTC21A, TTC3, TTC32, TTI1, TTLL4, TUBG2, TUBGCP3, TUFM, TULP4, TXN, TXNDC17, TYW2, UBA5, UBA7, UBAP1, UBASH3B, UBE2H, UBE2R2, UBE2V1, UBE2Z, UBXN2A, UCKL1, UEVLD, UPK3A, UQCC1, UQCC5, USE1, USP35, USP37, USP49, USP8, UTP18, UVSSA, VAMP5, VAMP8, VARS2, VAT1, VAV2, VAV3, VCPKMT, VDR, VEZT, VGLL4, VIL1, VILL, VIPAS39, VKORC1, VMA22, VPS13C, VPS16, VPS26C, VPS33B, VSIG10L, VWA7, WAC, WASF2, WASHC2C, WASHC3, WASHC4, WDR18, WDR33, WDR5B, WDR6, WDR83OS, WDR90, WDR97, WRNIP1, WSB1, XRCC5, YAF2, YIPF1, YPEL3, YPEL4, YWHAB, ZBTB38, ZBTB4, ZC3H12D, ZC3H15, ZCWPW1, ZDHHC13, ZDHHC17, ZDHHC5, ZFP62, ZFYVE1, ZGRF1, ZKSCAN5, ZMAT5, ZMYND12, ZNF142, ZNF160, ZNF169, ZNF212, ZNF24, ZNF263, ZNF284, ZNF3, ZNF333, ZNF37A, ZNF384, ZNF410, ZNF467, ZNF473, ZNF500, ZNF518B, ZNF566, ZNF579, ZNF584, ZNF600, ZNF664, ZNF668, ZNF696, ZNF746, ZNF75A, ZNF76, ZNF808, ZNF816, ZNF835, ZNF875, ZNF91, ZNHIT6, ZNRF1, ZP3, ZRANB3, ZSCAN26, ZYX

Column: 10238_2025_1985_MOESM1_ESM.xlsx-Table_S38-Unnamed_1
Genes (1234): AAR2, AASDH, ABHD11, ABHD16A, ABHD3, ABR, ABTB3, ACBD4, ACOT2, ACP5, ACSS1, ACTN3, ACTN4, ACTR1A, ACVR2B, ACYP2, ADA2, ADAR, ADAT1, ADCK1, ADCY3, ADGRL1, ADH5, AFAP1, AGER, AK9, AKAP10, AKAP7, AKNA, AKR1C1, AKR1C2, AKR1E2, AKTIP, ALDH5A1, ALDH8A1, ALG8, ALOX15, AMACR, AMPD3, ANKLE1, ANKRD11, ANKRD34B, ANO10, ANO9, ANPEP, AOPEP, AP2M1, APEH, APH1B, AQP11, ARFGAP3, ARFGEF2, ARG1, ARHGAP19, ARHGEF17, ARID3B, ARIH2, ARK2N, ARL14EP, ARL16, ARL17A, ARL17B, ARL4D, ARL5B, ARL8B, AS3MT, ASAH1, ASAP1, ASB7, ASB8, ASPHD2, ATAD2B, ATOX1, ATP13A2, ATP1B2, ATP2A1, ATP5F1A, ATP5MC1, ATP5MC2, ATP5MJ, ATP6V1E2, ATP6V1G2, ATP8B3, ATXN2L, AXIN2, B3GALNT2, B3GNT7, B4GALNT3, B4GALT5, BAG6, BAIAP2L1, BAMBI, BANF1, BATF3, BBS1, BCAS3, BCAT2, BCKDHB, BCKDK, BCL7A, BCL7B, BFSP1, BIVM, BOLA1, BORCS7, BORCS8, BRI3, BROX, BTBD10, BTBD6, BTN2A1, BTN2A2, BTN3A1, C10orf105, C16orf46, C18orf32, C1QTNF4, C2, C22orf39, C2orf15, C2orf42, C3orf38, C4B, C5, C9orf78, CABLES1, CACNA1I, CALCRL, CAPN1, CAPN15, CAPRIN2, CATSPERB, CAV2, CCDC152, CCDC200, CCDC25, CCDC30, CCDC66, CCDC71, CCDC80, CCDC9, CCDC92, CCNT2, CCR2, CCR5, CCS, CCT8, CD180, CD1B, CD1E, CD44, CD47, CD8B, CD96, CDC14A, CDC42SE2, CDC50A, CDIN1, CDK11A, CDK13, CDK2AP1, CDK3, CDKAL1, CDKN2B, CDYL2, CENPM, CENPN, CENPO, CENPQ, CENPW, CENPX, CEP104, CEP128, CEP192, CEP78, CFAP251, CFDP1, CHD3, CHD8, CHFR, CHP1, CHRNB1, CHRNB2, CHST10, CHST13, CHST8, CHURC1, CINP, CLDN15, CLEC18A, CLN3, CLP1, CNGA4, CNIH4, CNKSR1, CNOT2, CNOT9, CNPY4, COA5, COG6, COL9A2, COL9A3, COLEC12, COLGALT2, COPA, COPZ2, COQ6, COQ8A, COQ8B, CORT, COX14, COX16, COX6B2, COX8A, CPED1, CPNE1, CPSF4, CRAT, CREB1, CREB3, CRISPLD2, CRLF3, CROCC, CRTC3, CSE1L, CSF3R, CSNK1G3, CTBS, CTC1, CTSF, CTSH, CTSS, CTSZ, CTU2, CUX1, CWC15, CWF19L2, CYBC1, CYP19A1, CYP26B1, CYP27A1, CYP2D6, DAG1, DARS1, DBF4, DCAF16, DCAF8, DCAKD, DCBLD2, DDAH2, DDIAS, DDR1, DDX17, DDX39B, DDX51, DDX55, DDX6, DEF6, DEGS1, DEMA1, DENND4A, DENND5B, DENND6A, DGKA, DHDDS, DHFR, DHRS9, DHTKD1, DHX57, DIO1, DIP2B, DLD, DLG5, DMPK, DNAAF5, DNAH10, DNAJC27, DNLZ, DOCK10, DOP1B, DOT1L, DPEP2, DPP3, DPY19L1, DPY19L3, DPYSL4, DRAM1, DRAXIN, DRC10, DRC12, DRC8, DRD4, DTNBP1, DTYMK, DUSP16, DXO, DYM, DYNLT1, EARS2, EBPL, ECI1, EDEM2, EDEM3, EEA1, EED, EEF1AKMT2, EEF1G, EEFSEC, EEIG1, EFR3B, EIF2B1, EIF3C, EIF4ENIF1, EIF4G3, EIF5, EIF6, EMB, EML3, ENPP4, ENTPD4, EOGT, EPB41, EPB41L2, EPG5, EPHA1, EPS8L1, ERMN, ERO1A, ERP27, ETF1, ETFA, ETFDH, EVA1B, EXOG, EZH1, F2RL1, F5, FAAH, FAAP20, FAAP24, FADD, FAM110C, FAM151B, FAM168A, FAM174B, FAM177A1, FAM228B, FAM76B, FAM89B, FANCF, FAXDC2, FBXL18, FBXW5, FBXW7, FCGR2B, FCGR3A, FCHO1, FES, FFAR4, FGD4, FHIP1A, FHOD1, FKRP, FLII, FLNB, FLVCR2, FLYWCH2, FMNL3, FNBP1L, FNBP4, FNIP2, FOXD4L1, FOXK1, FOXQ1, FPR1, FPR2, FRAT1, FRAT2, FTCD, FTCDNL1, FURIN, FUZ, FZD2, G6PC3, GABPB2, GABRR2, GAL3ST4, GALNT6, GAPVD1, GBA2, GDAP1, GDF7, GEMIN6, GFER, GGCX, GGT7, GHITM, GIGYF1, GIMAP4, GIN1, GINM1, GLI1, GLRX2, GLS, GNA12, GNAZ, GOLGA3, GOLPH3L, GOSR2, GP6, GPAA1, GPC2, GPD2, GPLD1, GPNMB, GPR137, GPX7, GRAMD4, GRB2, GRINA, GRK5, GRM2, GRN, GRPEL1, GSDME, GSTZ1, GUCY2C, GUSB, GXYLT1, GYPB, H1-7, H2AZ1, H2BC5, H3C6, H4C16, H6PD, HABP4, HACD3, HAGHL, HAUS8, HBS1L, HCLS1, HELLS, HELZ, HIBADH, HIBCH, HIF1AN, HKDC1, HLA-C, HLA-DPB1, HLA-DQA1, HLA-DQA2, HLA-DQB1, HLA-DQB2, HLA-DRB1, HLA-DRB5, HLCS, HMBS, HMCES, HORMAD1, HOXA1, HOXA3, HOXA5, HOXA9, HOXB2, HOXB3, HOXB4, HP1BP3, HPS4, HPS6, HRAS, HSBP1, HSBP1L1, HSD11B1L, HSD17B1, HSD17B14, HSD17B4, HSD3B7, HSF2, HSPA1B, HSPA4, HTR6, ICAM1, ID1, IER3, IFNGR2, IFT122, IFT57, IGHMBP2, IGL, IGSF8, IGSF9B, IKZF3, IL17RB, IL20RB, IL27, IL32, ILRUN, IMP4, INAFM1, INO80E, INPP4A, INTS10, INTS5, INTS8, IRF2BPL, IRF5, IRS1, ISCA2, IST1, ITGAD, ITGAV, ITGAX, ITIH2, ITIH3, ITIH4, ITPKA, ITPKB, IVNS1ABP, JAML, JOSD1, KANSL1, KAT8, KCNB1, KCNMB4, KCTD21, KIAA0040, KIAA0753, KIAA1328, KIF1B, KIZ, KL, KLF9, KLHL17, KNOP1, KRABD3, KRT77, L3MBTL3, LAMC1, LANCL2, LAP3, LARS1, LATS1, LBHD1, LCMT2, LDB1, LDHA, LGALS9C, LILRB1, LILRB2, LINS1, LIPT1, LMCD1, LNX2, LONP1, LRMDA, LRPPRC, LRRC37A, LRRC37A2, LRRC39, LSMEM1, LST1, LTBP2, LUZP1, LY6G5B, LYG1, MAD1L1, MAEA, MAF1, MALSU1, MAN2B2, MAN2C1, MAP1LC3A, MAP1S, MAP3K20, MAP3K21, MAP3K3, MAP3K7CL, MAP7D1, MAPDA, MAPK3, MAPK9, MAPKAP1, MAPKAPK3, MAPRE1, MARK4, MAST3, MATCAP1, MAX, MBD5, MBTD1, MC1R, MCFD2, MCM6, MCM9, MCOLN1, MDM4, MED16, MEGF9, MEMO1, METAP1D, METTL14, METTL27, MFGE8, MFSD1, MFSD6, MGAT3, MGRN1, MIA2, MICB, MIF4GD, MINDY3, MITD1, MLLT10, MLST8, MMEL1, MMP24, MMP24OS, MMUT, MPC1, MPRIP, MRPL10, MRPL21, MRPL28, MRPL34, MRPL48, MRPL50, MRPS15, MSH3, MSH5, MSH6, MSL1, MST1, MST1R, MTAP, MTMR3, MTMR7, MTOR, MTRF1L, MTRFR, MUC1, MUSTN1, MX2, MYH7B, MYLK4, MYO1E, MZF1, NAALADL1, NACC2, NAGA, NAGS, NAPG, NBPF10, NBR1, NCKAP1, NCKIPSD, NCOA1, NCSTN, NDST1, NDUFA6, NDUFAB1, NDUFAF8, NDUFB10, NDUFB8, NDUFB9, NDUFC2, NELFE, NEU1, NEU3, NFAT5, NFE2L1, NFKB1, NHEJ1, NHERF1, NLN, NLRC4, NME1, NME2, NMRAL1, NMRK1, NOC4L, NOP16, NOTCH4, NOXRED1, NPC2, NPHP3, NPIPB4, NPIPB6, NPIPB7, NRBP1, NSUN5, NT5C2, NT5DC1, NT5DC2, NUCKS1, NUCLEOLIN, NUP42, NUP43, NUP88, NUTM2B, NUTM2E, NXNL2, OBI1, ODAD1, OGDH, OR13A1, ORM2, OSGIN1, P2RX4, P2RY12, P4HTM, PABPC1L, PAG1, PAM, PANX1, PAPLN, PAQR5, PARL, PARP1, PARP11, PARP6, PBX2, PCGF2, PCGF5, PCMTD2, PCSK4, PDCD1LG2, PDCD5, PDE6D, PDGFB, PDZK1IP1, PEF1, PELI3, PER1, PERM1, PEX14, PGM2L1, PHF10, PHF19, PHLDB3, PHLPP2, PICALM, PICK1, PID1, PIGL, PIGP, PIGV, PIK3IP1, PIK3R6, PILRB, PIP4K2B, PIP5KL1, PISD, PITPNM3, PKD1L3, PLAGL1, PLCD1, PLEKHA3, PLEKHA7, PLEKHA8, PLEKHM1, PLEKHO2, PLPP3, PLPP6, PLSCR1, PLXNA1, PM20D1, PM20D2, PML, PMM1, PNKD, PNKP, PNMA8B, PNPO, PNRC1, POLR1D, POMC, POMT2, POR, POU5F1, PPHLN1, PPIL3, PPIL4, PPIP5K2, PPM1G, PPP2R1A, PPP2R5C, PPP3CA, PPP4R1, PPP6C, PPP6R3, PPT2, PRDX3, PRDX5, PRKAG1, PRKCA, PRKCZ, PRPF18, PRR12, PRRC1, PRRC2A, PRSS22, PRSS53, PRXL2A, PSD4, PSMA6, PSMB3, PSMC6, PSMD5, PSPH, PSRC1, PTBP3, PTCH1, PTDSS2, PTK2B, PTP4A2, PTPA, PTPN1, PTPN12, PTRHD1, PTTG1IP, PVALB, PYCR2, QKI, QPCT, RAB11FIP4, RAB1B, RAB29, RAB34, RAB6A, RABEP1, RABEPK, RAD9A, RAMAC, RAPGEF1, RAPGEF2, RASA4, RASAL1, RBL2, RBM18, RBM6, RBP7, RDH11, RECQL5, REPS1, RETREG2, RETREG3, REV1, RFT1, RFX5, RGP1, RGS11, RGS17, RGS2, RGS3, RIBC2, RIC1, RIOX1, RITA1, RMP64, RNF112, RNF138, RNF157, RNF175, RNF181, RNF182, RNF2, RNF215, RNF24, RNF5, RNFT1, ROCK2, ROM1, RPAP3, RPH3AL, RPL10A, RPL13, RPRD1B, RPS13, RPS14, RPS6KA4, RPS6KB1, RPS6KL1, RPTOR, RSF1, RSRC2, RTF1, RUBCN, RUMY1, RUVBL2, S100A11, SAMD15, SAMD9L, SAMHD1, SAT2, SAXO5, SCAND1, SCFD1, SCIMP, SCN2B, SCPEP1, SCRN1, SDF4, SDHC, SEC11A, SEC14L2, SEC31B, SEC61A2, SEL1L, SELENOM, SELL, SEMA6C, SENP6, SEPTIN4, SERGEF, SERINC1, SERPINB6, SERPING1, SESTD1, SETD3, SETDB1, SF3A2, SF3A3, SF3B2, SF3B3, SFI1, SFMBT1, SGCA, SGF29, SGTB, SH2B1, SHB, SHLD2, SHMT1, SIGLEC16, SIRAL2, SKAP1, SKAP2, SKIC2, SKIC8, SKP2, SLAMF9, SLC14A1, SLC16A8, SLC20A2, SLC22A1, SLC22A4, SLC22A5, SLC23A3, SLC25A12, SLC25A37, SLC25A41, SLC26A6, SLC27A1, SLC2A5, SLC35A5, SLC35D1, SLC35D4, SLC35E2B, SLC37A3, SLC39A8, SLC40A1, SLC41A1, SLC44A4, SLC45A4, SLC4A2, SLC4A9, SLC5A11, SLC66A3, SLC68A1, SLC8B1, SLIRP, SLIT1, SMARCD2, SMCR8, SMG7, SMIM19, SMPD2, SNAP47, SNAPC5, SNPH, SNU13, SNUPN, SNW1, SNX11, SNX13, SNX4, SP4, SPAG1, SPART, SPDYE6, SPECC1, SPG7, SPNS1, SPP1, SPTLC2, SRD5A1, SRGAP2C, SRPK2, SRR, SRRM5, SRSF10, SS18L1, ST3GAL4, ST6GALNAC4, STAB1, STAG3, STIMATE, STK32C, STK40, STOML1, STOX1, STRADA, STX1B, STX8, SUCO, SULT1A1, SULT1A2, SUN1, SUN2, SUPT3H, SYNGR3, TAB2, TAC3, TAF11, TAF4, TAGLN2, TANC2, TAPBPL, TARS3, TAX1BP1, TBC1D17, TBCA, TBCD, TBX6, TCEA3, TCF12, TCF19, TCFL5, TCTN3, TEAD3, TESC, TESMIN, TEX264, TEX30, TGFB3, THADA, THOC5, TIGAR, TIPE3, TIPRL, TLDC2, TLR10, TM2D3, TM7SF2, TMCC2, TMCC3, TMED6, TMED8, TMEM106C, TMEM120A, TMEM131, TMEM150B, TMEM156, TMEM158, TMEM163, TMEM184B, TMEM225B, TMEM263, TMEM50B, TMEM60, TMEM86B, TMEM91, TMEM92, TMIE, TMT1A, TMX2, TNFRSF13C, TNFRSF4, TNFSF12, TNFSF13, TNFSF15, TNIP3, TNNI3K, TNNT3, TOMM34, TOMM7, TOP3A, TOR1B, TOR3A, TP53INP2, TPCN2, TPGS2, TPP2, TRABD, TRIM27, TRIM37, TRIM8, TRIOBP, TRIP12, TRMT112, TRMT1L, TRPC4AP, TRPT1, TSGA10, TSKS, TSPAN3, TSPYL4, TST, TTC21A, TTC3, TTC32, TTI1, TTLL4, TUBG2, TUBGCP3, TUFM, TULP4, TXN, TXNDC17, TYW2, UBA5, UBA7, UBAP1, UBASH3B, UBE2H, UBE2R2, UBE2V1, UBE2Z, UBXN2A, UCKL1, UEVLD, UPK3A, UQCC1, UQCC5, USE1, USP35, USP37, USP49, USP8, UTP18, UVSSA, VAMP5, VAMP8, VARS2, VAT1, VAV2, VAV3, VCPKMT, VDR, VEZT, VGLL4, VIL1, VILL, VIPAS39, VKORC1, VMA22, VPS13C, VPS16, VPS26C, VPS33B, VSIG10L, VWA7, WAC, WASF2, WASHC2C, WASHC3, WASHC4, WDR18, WDR33, WDR5B, WDR6, WDR83OS, WDR90, WDR97, WRNIP1, WSB1, XRCC5, YAF2, YIPF1, YPEL3, YPEL4, YWHAB, ZBTB38, ZBTB4, ZC3H12D, ZC3H15, ZCWPW1, ZDHHC13, ZDHHC17, ZDHHC5, ZFP62, ZFYVE1, ZGRF1, ZKSCAN5, ZMAT5, ZMYND12, ZNF142, ZNF160, ZNF169, ZNF212, ZNF24, ZNF263, ZNF284, ZNF3, ZNF333, ZNF37A, ZNF384, ZNF410, ZNF467, ZNF473, ZNF500, ZNF518B, ZNF566, ZNF579, ZNF584, ZNF600, ZNF664, ZNF668, ZNF696, ZNF746, ZNF75A, ZNF76, ZNF808, ZNF816, ZNF835, ZNF875, ZNF91, ZNHIT6, ZNRF1, ZP3, ZRANB3, ZSCAN26, ZYX
